Paper: PMC8261504 (part 86 of 183)
Source: Rummagene, which extracts columns of genes from supplementary tables. Genes are given as human symbols even where the study used another organism, and not in the table's order.

Column: ADVS-8-2101458-s006.xlsx-S_Table_8_1_TCGA-Unnamed_43
Caption: Supporting Table 8.1  Click here for additional data file
Genes (2376): A2M, AADAC, ABAT, ABCA1, ABCB1, ABCB8, ABCC4, ABCD1, ABCF1, ABCG1, ABCG8, ABHD12, ABHD6, ABHD8, ABL1, ACACB, ACADM, ACADSB, ACAT2, ACER1, ACHE, ACKR3, ACKR5, ACO1, ACOT6, ACP3, ACP5, ACSBG1, ACSL5, ACSM5, ACTA2, ACTB, ACTC1, ACTG1, ACTN1, ACTN3, ACYP1, ADAM8, ADAMTS1, ADAMTS14, ADAMTS2, ADAMTS7, ADCY3, ADCYAP1, ADD3, ADGRD1, ADGRE1, ADGRF1, ADH1A, ADK, ADM, ADORA2A, ADORA2B, ADPRM, ADRA2A, ADRB1, ADSL, AEBP1, AEN, AFF2, AGAP2, AGO1, AGO2, AGPAT3, AGRN, AGT, AGTR1, AHI1, AHNAK, AIF1, AKAP11, AKAP12, AKAP5, AKAP6, AKAP9, AKIRIN2, AKR1C3, AKT1, AKT2, AKTIP, ALAS1, ALB, ALCAM, ALDH2, ALDH3A2, ALDH3B1, ALDH5A1, ALDH7A1, ALDOA, ALG2, ALKAL1, ALOX12, ALX1, AMACR, AMPD1, AMPD2, ANAPC16, ANGPT1, ANK1, ANK3, ANKRD1, ANKRD11, ANKRD29, ANKRD36B, ANXA2, ANXA5, AOAH, AP1B1, AP2A1, AP2A2, AP2B1, AP2S1, AP3S1, APBA2, APC, APLNR, APOC1, APOL4, APOLD1, APP, AQP4, AR, ARAP2, ARC, AREG, ARF1, ARFGAP1, ARHGAP30, ARHGAP35, ARHGAP4, ARHGAP9, ARHGDIA, ARHGEF18, ARHGEF25, ARHGEF28, ARHGEF5, ARHGEF6, ARHGEF9, ARID1B, ARID3A, ARIH1, ARK2N, ARL4C, ARL5A, ARMC8, ARMCX1, ARPC3, ARRB1, ARSB, ARSI, ARSK, ARTN, ASAH1, ASAP1, ASB15, ASB4, ASB8, ASPM, ASS1, ASXL1, ASXL2, ATF1, ATF3, ATIC, ATM, ATOH8, ATOX1, ATP10A, ATP11A, ATP11B, ATP1A3, ATP1A4, ATP2A2, ATP2B1, ATP2B3, ATP5F1C, ATP5MG, ATP6V0A2, ATP6V0C, ATP6V0D2, ATP6V0E2, ATP6V1A, ATP7A, ATP8A1, ATP9B, ATRN, ATXN7L1, AURKA, AVP, AVPI1, B2M, B3GALT4, B3GNT5, B4GALT1, B4GALT2, B4GALT6, BABAM2, BAG2, BAK1, BANF1, BAP1, BARD1, BASP1, BAZ1B, BBC3, BBS7, BBS9, BCL10, BCL2, BCL2A1, BCL2L1, BCL6, BCL7B, BCR, BDH1, BDNF, BET1, BEX2, BGN, BHLHE40, BHLHE41, BID, BIN1, BIRC3, BLNK, BLVRB, BMP4, BMPR1A, BMPR2, BMS1, BNIP3, BNIP3L, BPGM, BPTF, BRAF, BRK1, BROX, BRWD1, BTG1, BTG2, BTN3A3, BTRC, BUB1, C14orf132, C1QBP, C1QC, C1QL1, C1QTNF6, C1QTNF8, C1QTNF9B, C1R, C2CD2, C3, C3AR1, C4BPA, C5orf15, C6, C6orf15, C8A, C8B, CA12, CAB39L, CACNA1C, CACNA2D3, CACNB3, CADM1, CALD1, CALM2, CALML5, CALU, CAMK4, CAMP, CANX, CAPRIN1, CARM1, CARS1, CASP3, CASP6, CASP7, CASP9, CAV1, CBLB, CBS, CBX2, CBX4, CBX5, CCDC28B, CCDC68, CCL13, CCL15, CCL2, CCL5, CCL7, CCM2L, CCN1, CCN5, CCNA2, CCNB1, CCNB2, CCND1, CCND3, CCNE1, CCNF, CCNG1, CCNI, CCPG1, CCR2, CCR6, CCT6A, CCT8, CD151, CD160, CD164, CD177, CD1E, CD200, CD22, CD226, CD24, CD27, CD28, CD36, CD38, CD4, CD40, CD44, CD7, CD72, CD74, CD79A, CD79B, CD81, CD99, CDC14B, CDC23, CDC25B, CDC27, CDC42, CDC42EP2, CDC42EP4, CDC45, CDC7, CDCA2, CDCA7L, CDH11, CDH2, CDH26, CDH3, CDH5, CDH8, CDK1, CDK13, CDK2, CDK4, CDK5, CDK8, CDKN1A, CDKN1B, CDKN1C, CDKN2A, CDKN3, CDX1, CDX2, CEACAM1, CEBPA, CEBPB, CEBPD, CEBPG, CELF4, CEMIP, CEP135, CEP55, CERS5, CETN2, CFH, CFHR1, CFTR, CGA, CGREF1, CHAF1A, CHAF1B, CHAT, CHCT1, CHD1, CHD7, CHI3L1, CHMP2B, CHN1, CHRDL1, CHRNA3, CHRNB3, CHST12, CIAO1, CIAO2A, CILP, CIRBP, CITED2, CKB, CKS1B, CKS2, CLASP2, CLDN15, CLDN3, CLDN6, CLDN9, CLEC10A, CLEC18A, CLIC4, CLN3, CLN6, CLSPN, CLTB, CLU, CMBL, CMTM8, CMTR1, CNOT4, CNTF, CNTN2, COA3, COL11A2, COL13A1, COL17A1, COL18A1, COL3A1, COL4A2, COL4A3, COL4A4, COL5A1, COL5A2, COL6A1, COL8A2, COL9A1, COP1, COPZ1, COQ3, CORO1A, CORO2B, COTL1, COX7A2, COX7A2L, COXFA4L3, CPEB1, CPED1, CPLX2, CPM, CPOX, CPZ, CR2, CRABP1, CREB1, CREBBP, CREG1, CREM, CRIP1, CRKL, CRTAP, CRYAB, CRYBB2, CSE1L, CSF1, CSNK1A1, CSRNP2, CSTF1, CTLA4, CTNNB1, CTNND1, CTNS, CTPS1, CTSB, CTSC, CTSG, CTSH, CTSK, CTSL, CTSO, CTSS, CUBN, CUL1, CWC27, CX3CL1, CXADR, CXCL1, CXCL10, CXCL11, CXCL12, CXCL17, CXCL2, CXCL6, CXCL8, CXCL9, CXCR3, CXXC1, CYB561, CYC1, CYP11B2, CYP19A1, CYP1A2, CYP24A1, CYP2C18, CYP2C9, CYP2E1, CYP2J2, CYP3A7, CYP4A11, CYP51A1, CYTH1, CYTIP, CYYR1, D2HGDH, DAB2, DAG1, DAPK1, DBF4, DBNL, DBP, DCLRE1C, DCN, DCP1A, DCTD, DCUN1D4, DDB2, DDC, DDI2, DDIAS, DDIT4, DDIT4L, DDT, DDX41, DDX6, DEF6, DEFA4, DEFB107B, DEFB125, DENND1B, DENND2B, DENND5A, DES, DFFA, DGAT1, DGKG, DGKH, DGUOK, DHPS, DHRS3, DHRS7, DKC1, DKK1, DLG1, DLG5, DLGAP5, DLK1, DLX6, DMD, DMWD, DNAJB2, DNAJB6, DNAJC10, DNAJC17, DNAJC6, DNAJC9, DNALI1, DNM2, DNPEP, DOHH, DOK4, DONSON, DPEP1, DPEP2, DPP4, DPT, DRAP1, DRC3, DSCC1, DST, DTL, DTX1, DTYMK, DUSP10, DUSP14, DUSP15, DUSP22, DUSP5, DUSP6, DUSP8, DUT, DVL1, DVL2, DYNLL1, DYRK1A, E2F5, EBF1, ECH1, ECHDC2, ECHDC3, EDA, EDF1, EEF1A2, EEF2, EEIG1, EFNB1, EFNB3, EGFR, EGR1, EGR2, EHD1, EHHADH, EID1, EIF2AK2, EIF2AK3, EIF2S2, EIF4A3, EIF4E, EIF4G2, ELAPOR1, ELF2, ELK1, ELMO1, ELOF1, ELOVL2, ELOVL4, ELOVL5, ELP2, ELP4, EMC4, EMC6, EMID1, EMP1, EMP3, ENAH, ENDOD1, ENO1, ENPEP, ENTPD1, EOMES, EPB41L3, EPB41L4A, EPB41L4B, EPB41L5, EPHA2, EPHB2, EPHB3, EPHX1, EPM2AIP1, ERCC1, ERCC5, ERCC6, ERCC6L, ERI1, ERO1A, ESD, ETNK1, ETNK2, ETS1, ETS2, ETV1, ETV7, EVI5, EVX2, EXD2, EXOC3, EXOSC4, EXTL3, EYA2, F3, F7, FABP4, FAF1, FAH, FAHD2A, FAM107B, FAM111B, FAM171A1, FAM20C, FAM3B, FAN1, FASLG, FASN, FAT4, FAU, FBL, FBLIM1, FBN1, FBN2, FBXL16, FBXL2, FBXO21, FBXO41, FBXW10B, FBXW8, FCER1G, FCGRT, FCMR, FDFT1, FEN1, FER1L6, FERMT3, FGD1, FGF10, FGF17, FGF19, FGF2, FGF20, FGF22, FGF3, FGF4, FGF6, FGF7, FGF9, FGFR1, FGFRL1, FGL1, FHIT, FHL1, FHL2, FIRRM, FKBP1A, FKBP5, FLI1, FLT1, FMOD, FN1, FNDC3A, FOLR1, FOS, FOSB, FOSL1, FOXA1, FOXC2, FOXM1, FOXO4, FPR1, FRMD4B, FRMD8, FRS2, FSCN3, FTMT, FUCA1, FUCA2, FUT5, FYN, FZD1, FZD10, FZD2, FZD4, FZD7, G6PC2, G6PD, GABARAPL1, GABRA1, GABRP, GABRR1, GADD45A, GADD45G, GALNS, GALNT10, GAP43, GAPDH, GARIN3, GART, GAS1, GAS2, GAST, GATA1, GATA2, GBP1, GBX2, GC, GCDH, GCG, GCGR, GCNT1, GDF10, GDI2, GFI1, GFPT1, GFPT2, GGA1, GGT1, GHRL, GID4, GINS2, GINS3, GINS4, GIPC1, GJA1, GJB2, GJB3, GJB6, GLP1R, GLS, GLT8D1, GLUD2, GLUL, GLYR1, GM2A, GMDS, GMNN, GMPR, GNA13, GNA15, GNAI1, GNAI2, GNAL, GNB1, GNB2, GNB3, GNB4, GNE, GNG11, GNG12, GNG2, GNG4, GNG5, GNG8, GNL3, GNS, GOLGA1, GOLPH3L, GOLT1B, GORASP2, GOSR2, GPA33, GPD1, GPI, GPM6A, GPR171, GPR18, GPX2, GPX7, GPX8, GRAMD1C, GRB10, GRB2, GREB1, GREM1, GRIA1, GRINA, GRM6, GRSF1, GSDMB, GSDME, GSN, GSPT1, GSPT2, GSR, GSTA1, GSTA4, GSTK1, GSTM1, GSTP1, GTF2A2, GTF2E2, GTF2F1, GTF2H2, GTF2H4, GTPBP1, GUCY1A1, GYPC, GZMB, H1-0, H1-10, H1-7, H2AC6, H2AC8, H2AZ1, H2AZ2, H2BC14, H2BC21, H2BC9, H3-3A, H4C5, H4C9, HACD1, HADH, HAGHL, HAUS6, HBEGF, HBG1, HBP1, HBZ, HCAR3, HCCS, HCFC1, HCLS1, HDAC10, HDAC3, HDAC6, HDAC9, HELZ, HELZ2, HEPH, HEY2, HGD, HIBCH, HIC2, HINT1, HINT3, HIP1, HIPK2, HLA-B, HLA-DPA1, HLA-DPB1, HLA-DQA1, HLA-DQB1, HLA-DRB1, HLA-DRB4, HLA-E, HMCES, HMGB2, HMGCR, HMGCS1, HMGCS2, HMGN3, HMGXB4, HMOX1, HNMT, HNRNPA0, HNRNPA1, HNRNPA2B1, HNRNPD, HNRNPF, HNRNPH1, HNRNPU, HOOK1, HOOK3, HOPX, HOXA1, HOXB3, HOXB6, HP1BP3, HRAS, HRH1, HS3ST3B1, HSD17B12, HSD17B6, HSP90AB1, HSPA1A, HSPA2, HSPA4L, HSPA8, HSPG2, HTATIP2, HTR1B, HTR2B, HTR4, HYAL1, HYOU1, HYPK, ICAM1, ICAM2, ID2, ID3, ID4, IDE, IDH2, IDH3A, IDUA, IER3, IFI30, IFI35, IFI44L, IFIH1, IFIT1, IFIT2, IFITM1, IFNA10, IFNA14, IFNAR1, IFNAR2, IFNB1, IFNE, IFNG, IFNGR1, IFNGR2, IFRD1, IFT52, IGF1, IGF2, IGFBP3, IGFBP4, IGFBP7, IGSF1, IGSF3, IKBKB, IKZF3, IL10, IL11, IL12A, IL13RA1, IL13RA2, IL15, IL18, IL18R1, IL1B, IL1RAP, IL2, IL22RA1, IL24, IL27RA, IL2RA, IL36A, IL36R, IL40, IL4R, IL5, IL6, IL6ST, IMPDH2, INCENP, INHBA, INMT, INPP1, INPP5D, INPPL1, INSM1, IQCH, IQGAP1, IQSEC1, IRAK2, IREB2, IRF1, IRF2, IRF2BPL, IRF3, IRF4, IRF7, IRF9, IRGM, IRS1, IRS2, IRX3, ISG15, ISL1, ISLR, ITGA11, ITGA2B, ITGA6, ITGA7, ITGA9, ITGAL, ITGAX, ITGB1, ITGB2, ITGB3, ITGB4, ITGB5, ITGB7, ITK, ITM2A, ITM2B, ITPA, ITPKA, ITPKB, ITPKC, ITPR1, IZUMO4, JAG1, JAG2, JAK1, JAK2, JAM2, JAM3, JAZF1, JCHAIN, JMJD1C, JOSD1, JUNB, JUND, JUP, KAT2A, KAT2B, KAT5, KCNA1, KCNA5, KCND2, KCNF1, KCNG4, KCNH2, KCNJ16, KCNJ5, KCNJ9, KCNK2, KCNQ2, KCNT2, KCNU1, KCNV1, KCP, KDELR2, KDM5A, KDR, KEAP1, KHDRBS3, KIF14, KIF15, KIF16B, KIF17, KIF2C, KIF4A, KIF4B, KIF5B, KIF5C, KIFC1, KITLG, KLF1, KLF3, KLHL21, KLHL6, KLK15, KLK7, KLRC2, KLRF1, KMO, KNG1, KPNA1, KPNB1, KRAS, KRT13, KRT14, KRT16, KRT17, KRT18, KRT7, KRT80, KXD1, KYAT3, KYNU, LAMA4, LAMB1, LAMB2, LAMP2, LAMP5, LAPTM4B, LBX2, LCMT1, LCP1, LCP2, LDAH, LDHB, LDHD, LDLR, LEPR, LFNG, LGALS1, LGALS14, LGALS3BP, LHFPL6, LHX1, LHX2, LIFR, LIG1, LIG3, LILRB1, LIMK1, LLGL2, LMAN1, LMNA, LMNB1, LMO2, LMOD1, LONRF3, LOX, LPCAT4, LPIN1, LPL, LPP, LRMDA, LRP1, LRP2, LRP4, LRRC23, LRRC8C, LSM2, LTB, LTBP2, LTBP3, LTF, LTK, LY6D, LY75, LY9, LY96, LYN, MACROD2, MAD2L2, MAF, MAFB, MAFF, MAGEA11, MAGEH1, MAGOH, MAL, MAMDC2, MAP10, MAP1B, MAP1LC3A, MAP2K1, MAP2K3, MAP2K4, MAP2K6, MAP2K7, MAP3K1, MAP3K2, MAP3K5, MAP3K7, MAP4K1, MAP4K4, MAP6, MAP7, MAPK1, MAPK10, MAPK12, MAPK3, MAPK6, MAPK8, MAPK9, MAPKAP1, MAPKAPK3, MAPRE1, MARCKS, MARCKSL1, MARK3, MARVELD3, MAST1, MAT1A, MAT2A, MBD1, MBNL2, MCC, MCF2L, MCL1, MCM2, MCM4, MCM8, MCTP1, MDH1, MDM2, ME1, MECOM, MED21, MED6, MED7, MED8, MEDAG, MEF2A, MEF2C, MELK, MELTF, MERTK, MFAP2, MGAT3, MGP, MICU1, MINK1, MIS18BP1, MITF, MKI67, MLLT11, MME, MMP1, MMP11, MMP2, MMRN1, MMUT, MOB1B, MOK, MOXD1, MPHOSPH6, MPO, MPPED1, MPPED2, MPRIP, MPV17, MRE11, MRM1, MRPL38, MRPL40, MRPS14, MS4A4A, MS4A6A, MSH5, MSMO1, MSRB3, MT-ATP6, MT-ND3, MT-ND6, MT1A, MT1X, MT3, MTARC1, MTCH2, MTDH, MTERF2, MTHFD2, MTMR7, MTOR, MTSS1, MUC20, MUC4, MVD, MX1, MXI1, MYADM, MYB, MYBL2, MYEF2, MYH14, MYL11, MYLIP, MYLK, MYO10, MYO5B, N4BP1, N4BP2L2, NACA, NAMPT, NANOG, NAP1L1, NBEA, NBR1, NCAM1, NCAPD2, NCAPH, NCDN, NCK1, NCOA2, NCOR2, NCR2, NDC80, NDRG1, NDUFA1, NDUFB5, NDUFB7, NDUFS2, NDUFS3, NEBL, NECTIN3, NEFH, NEFL, NEK2, NEK4, NELFE, NELL1, NELL2, NEO1, NET1, NEU1, NF1, NF2, NFAT5, NFATC2, NFATC2IP, NFATC4, NFE2L1, NFE2L2, NFKB1, NFKB2, NFKBIA, NFYA, NFYC, NGEF, NGFR, NIBAN2, NID2, NINJ1, NKG7, NKX2-1, NLRP1, NLRP10, NMB, NME1, NME2, NME4, NMI, NMU, NNMT, NNT, NOD2, NOL3, NOMO1, NOS1, NOS3, NOTCH3, NOX1, NOXRED1, NPAT, NPEPPS, NPFFR2, NPM1, NPPB, NPR1, NPY1R, NR0B1, NR1D1, NR1D2, NR2F2, NR3C1, NR4A2, NR5A1, NRAS, NRCAM, NREP, NRG2, NRIP1, NRP1, NRP2, NSD2, NSG1, NSG2, NSL1, NSUN6, NT5DC3, NTAN1, NTRK1, NTSR1, NUCLEOLIN, NUF2, NUMA1, NUMB, NUP42, NUP62, NUP85, NXT2, OAS2, OASL, OCRL, ODAM, ODC1, OLFM1, OLFM2, OLFML3, OMD, OMG, OR11L1, OR5AR1, OR7G1, ORC2, ORC3, ORC4, OSBP2, OSBPL2, OSR1, OSTF1, OTUD5, OXCT2, OXLD1, P2RX5, P3H1, P4HA1, PACSIN1, PAFAH1B1, PAK4, PAK5, PAK6, PALM3, PARD3, PARL, PARP2, PATL2, PAX2, PBX3, PCARE, PCDH20, PCDH7, PCDH9, PCDHB4, PCDHGA11, PCDHGC5, PCGF5, PCLAF, PCM1, PCTP, PDCD4, PDE10A, PDE1B, PDE4A, PDE4C, PDE4DIP, PDGFA, PDGFRA, PDK4, PDLIM3, PDLIM5, PDP2, PDPK1, PEX11A, PEX16, PEX5, PF4, PFDN5, PFKFB4, PFKM, PGAM1, PGK1, PHF1, PHF11, PHF8, PHKA1, PHKA2, PHLDA1, PHOX2A, PHYH, PI15, PI4K2B, PIAS2, PIAS3, PIDD1, PIGC, PIGF, PIGR, PIK3C2A, PIK3C2B, PIK3CA, PIK3CB, PIK3CD, PIK3CG, PIK3R1, PIK3R2, PIK3R3, PIK3R5, PIMREG, PIP5K1A, PITPNB, PITX3, PKM, PKMYT1, PKP2, PLA2G12B, PLA2G2D, PLA2G2E, PLA2G4A, PLA2G4E, PLA2G5, PLA2G7, PLAAT1, PLAAT4, PLAT, PLAU, PLCB2, PLCG1, PLD1, PLD3, PLD4, PLEC, PLEK, PLGRKT, PLIN1, PLIN2, PLK2, PLK3, PLK4, PLOD2, PLP2, PLPP1, PLPP3, PLSCR4, PLTP, PLXNA1, PLXND1, PMF1, PMM2, PMP22, PMPCB, PNLIPRP2, PNP, PODXL2, POLA2, POLD2, POLE2, POLR1D, POLR2B, POLR2C, POLR2F, POLR2G, POLR2H, POLR2I, POLR2K, POLR2L, POLR3B, POLR3E, POLR3F, PON2, POPDC3, POR, POU3F3, PPARA, PPARD, PPCDC, PPFIBP1, PPID, PPIF, PPL, PPM1A, PPM1D, PPM1G, PPP1CB, PPP1R15A, PPP1R35, PPP1R9A, PPP3CA, PPP3CB, PPP5C, PPP6C, PRCP, PRDM1, PRDX1, PRDX2, PRDX4, PRELID2, PRG2, PRIM1, PRKACA, PRKACB, PRKAG1, PRKAR1A, PRKAR1B, PRKAR2A, PRKAR2B, PRKCA, PRKCD, PRKD3, PRKDC, PRKX, PRLR, PRMT5, PROCR, PROS1, PRP4K, PRR3, PRR5, PRRX2, PRSS12, PRSS2, PRTG, PRUNE1, PRX, PRXL2A, PSAP, PSAT1, PSD4, PSENEN, PSG6, PSMA2, PSMB10, PSMB2, PSMB3, PSMB6, PSMB7, PSMB9, PSMC1, PSMC2, PSMC3, PSMC4, PSMC5, PSMC6, PSMD1, PSMD2, PSMD3, PSMD4, PSME4, PSPH, PTBP3, PTEN, PTGER3, PTGER4, PTH2R, PTHLH, PTK2, PTK2B, PTPN11, PTPN12, PTPN21, PTPN22, PTPN3, PTPN6, PTPN7, PTPRZ1, PTTG1, PTTG1IP, PTTG2, PTX3, PUDP, PUM3, PXDN, PYCR1, PYGL, QSOX1, QTMAN, RAB18, RAB20, RAB26, RAB2A, RAB2B, RAB31, RAB38, RAB3GAP1, RAB5B, RAB6A, RAB6B, RAC1, RACK1, RAD1, RAD17, RAD18, RAD51, RAD51AP1, RAD51B, RAD54L2, RAD9A, RAE1, RAF1, RALBP1, RALGDS, RAMP2, RANBP1, RAP1A, RAP1B, RAP2B, RAPGEF1, RARA, RARRES1, RARS1, RASAL2, RASGRF2, RASGRP1, RASGRP2, RASGRP3, RASSF2, RB1, RBBP4, RBBP8, RBCK1, RBM15, RBM47, RBM5, RBM7, RBMS1, RBMS3, RBMX, RBP1, RBP2, RCAN1, RCC1, RCN3, RCSD1, RDH11, RDH5, RECK, RECQL4, RELA, REPS1, REV3L, RFNG, RFT1, RGCC, RGL2, RGL3, RGS14, RGS17, RGS2, RGS4, RGS5, RGS7BP, RGS9BP, RHEB, RHOA, RHOB, RHOBTB1, RHOBTB2, RNASE1, RNASE7, RNASEH2A, RNASET2, RNF10, RNF114, RNF19B, RNF24, RNMT, ROCK1, ROCK2, ROR2, RPA1, RPA2, RPA3, RPA4, RPL10L, RPL11, RPL13A, RPL23A, RPL24, RPL26L1, RPL27A, RPL29, RPL3, RPL32, RPL6, RPL8, RPLP0, RPN1, RPP30, RPS13, RPS19, RPS24, RPS27A, RPS6, RPS6KA1, RPS6KA2, RPS6KA3, RPS6KA4, RPS8, RPTOR, RRAD, RRAGD, RRAS2, RSU1, RTN1, RTN4, RUMY2, RUNX1, RUNX2, RUNX3, RXRA, RXRG, RXYLT1, S100A1, S100A16, S100A2, S100A4, S100A9, S100G, S1PR1, SAA1, SAMD4A, SAMD9, SAP30, SAP30L, SARDH, SAT1, SATL1, SBF1, SBNO1, SBNO2, SC5D, SCAF11, SCARB2, SCG2, SCGB3A1, SCHIP1, SCN2B, SCP2, SCRN1, SCTR, SDC3, SDC4, SDF2L1, SDHAF1, SEC23B, SEC24D, SELENOP, SELL, SEMA3C, SEMA4A, SENP6, SEPSECS, SERBP1, SERINC1, SERPINA1, SERPINB1, SERPINB2, SERPINB4, SERPINB5, SERPINB6, SERPINB9, SERPINC1, SERPINE1, SERPINE2, SERPING1, SERTAD2, SESN2, SETDB1, SF3A2, SF3B3, SFI1, SFPQ, SFRP2, SFRP5, SFTPB, SGCB, SGK1, SGO1, SGPP1, SH2B1, SH2D1A, SH3BP4, SH3GL1, SH3GL2, SH3GLB1, SH3YL1, SHB, SHCBP1, SHCBP1L, SHE, SHH, SHISA3, SIDT2, SIKE1, SIRPA, SIX6, SKP1, SLBP, SLC10A6, SLC11A2, SLC16A1, SLC19A1, SLC19A2, SLC1A3, SLC1A4, SLC1A5, SLC24A5, SLC25A1, SLC25A24, SLC25A37, SLC25A4, SLC25A42, SLC25A5, SLC26A2, SLC29A1, SLC2A1, SLC2A10, SLC2A2, SLC2A4, SLC31A1, SLC31A2, SLC35B1, SLC38A1, SLC39A14, SLC43A1, SLC43A3, SLC47A1, SLC4A1AP, SLC4A5, SLC51A, SLC5A6, SLC61A1, SLC67A1, SLC6A1, SLC6A2, SLC7A5, SLC7A6, SLC7A7, SLCO1B3, SLF2, SLIT2, SLITRK1, SLPI, SMAD2, SMAD3, SMAD4, SMAD5, SMAD7, SMARCA4, SMARCC1, SMARCD2, SMC2, SMC4, SMC5, SMC6, SMG1, SMIM5, SMO, SNAI1, SNAPC1, SNCAIP, SND1, SNRK, SNRNP200, SNRPD2, SNRPD3, SNRPF, SNX1, SNX19, SNX9, SOAT1, SOD1, SOD2, SORL1, SOS1, SOST, SOX11, SOX4, SOX9, SP1, SPACA6, SPACA7, SPAG9, SPATA18, SPC24, SPHK1, SPHK2, SPI1, SPIC, SPINK7, SPINT2, SPON2, SPOP, SPP1, SPRR2F, SPSB2, SPSB4, SPTLC1, SQSTM1, SRC, SRD5A1, SREK1, SRF, SRGN, SRM, SRRM2, SRSF1, SRSF10, SRSF11, SRSF2, SRSF3, SRSF5, SRSF6, SRSF7, SRSF8, SRSF9, SSBP1, SSR1, SSR3, ST14, ST3GAL1, ST3GAL3, ST3GAL4, ST3GAL5, ST6GAL1, ST6GALNAC6, STAG1, STAG2, STAG3, STARD13, STARD3, STAT3, STAT5A, STAT5B, STC1, STEAP1, STK11IP, STK38, STK38L, STK4, STOM, STRN, STUB1, STX16, STX3, STXBP1, STXBP2, SUCLG1, SUFU, SULF1, SULT1B1, SUN2, SVIL, SYCN, SYCP2, SYK, SYNCRIP, SYNDIG1L, SYNE3, SYNGR1, SYNJ1, SYT1, SYT10, SYTL3, TAB1, TAB3, TAF1C, TAF5, TAGLN, TAGLN2, TAOK3, TAPBP, TARS1, TBC1D16, TBC1D4, TBC1D5, TBC1D9, TBL1X, TBL1XR1, TBP, TBPL1, TBX3, TBXA2R, TCEA1, TCEA2, TCF19, TCF3, TCF4, TCF7, TCF7L2, TCIM, TCIRG1, TCN2, TCP11, TDO2, TDRKH, TDRP, TEC, TECR, TEK, TENT4A, TERT, TES, TEX12, TEX15, TF, TFAP2C, TFDP1, TFF3, TFG, TFPI, TFPI2, TFRC, TGFB1, TGFB1I1, TGFB2, TGFB3, TGFBR1, TGFBR2, TGIF1, TGM1, THBD, THBS1, THBS2, THOC1, THRA, THY1, TIE1, TIFA, TIMM17B, TIMM23, TIMP2, TIMP3, TIPARP, TJP1, TKFC, TKT, TLE1, TLE3, TLN1, TLR2, TLR5, TM4SF1, TM6SF2, TMCC1, TMEM106B, TMEM109, TMEM114, TMEM140, TMEM147, TMEM176B, TMEM200B, TMEM243, TMEM38B, TMEM70, TMEM80, TMEM94, TMEM97, TMOD1, TMPO, TMPRSS6, TMX4, TNC, TNFAIP2, TNFAIP3, TNFRSF10B, TNFRSF12A, TNFRSF13C, TNFRSF18, TNFRSF1A, TNFSF11, TNFSF14, TNFSF4, TNK2, TNNC1, TNNI3, TNP2, TNS1, TNS3, TOMM34, TOMM40, TOP2A, TOR4A, TP53, TP53INP1, TPBG, TPI1, TPM1, TPM3, TPT1, TRADD, TRAF1, TRAF3IP2, TRAF5, TRAF6, TRAIP, TRANK1, TRIAP1, TRIB1, TRIB2, TRIB3, TRIM24, TRIM25, TRIM26, TRIM33, TRIP4, TRPC3, TSC2, TSC22D1, TSC22D3, TSHZ3, TSLP, TSPAN1, TSPAN2, TSPAN31, TSPAN5, TSPAN7, TSPAN8, TSPO, TSPYL5, TSR1, TTC28, TUBA1A, TUBA4A, TUBB, TUBG2, TUFT1, TUSC3, TXK, TXNL4A, TYW1, UBA6, UBB, UBE2D1, UBE2E3, UBE2G1, UBE2J1, UBE2L3, UBE2L6, UBE2M, UBE2N, UBE2T, UBE2V2, UBFD1, UBQLN1, UCK2, UCP2, UGT1A1, UGT1A4, UGT2B15, UGT2B17, UGT2B4, UGT2B7, ULBP2, UNC13D, UNG, UPB1, UPF3B, UQCRC2, USE1, USF1, USF3, USP1, USP14, USP18, USP22, USP3, USP34, USP5, UTY, UXT, VAMP2, VAMP3, VAMP8, VARS1, VASH1, VCAN, VCL, VCP, VDAC1, VDAC3, VDR, VEGFA, VEGFD, VIM, VOPP1, VPS35L, VPS4B, VRK2, VWA5A, WARS2, WDR4, WDR47, WDR91, WEE1, WIPF1, WIPF3, WNT7A, WSB1, WWC1, WWOX, XCL1, XDH, XPC, XPNPEP1, XPO6, XRCC2, XRCC6, XYLT1, YBX1, YPEL3, YPEL5, YTHDC1, YWHAB, YWHAE, YWHAG, YWHAH, YWHAQ, YWHAZ, ZAP70, ZBED8L, ZBTB1, ZBTB12, ZBTB18, ZBTB20, ZBTB8A, ZC3H12C, ZCCHC24, ZCCHC9, ZEB1, ZFAND5, ZFP42, ZFPM1, ZFYVE26, ZMAT3, ZMIZ1, ZMPSTE24, ZNF106, ZNF141, ZNF143, ZNF148, ZNF180, ZNF212, ZNF281, ZNF292, ZNF32, ZNF34, ZNF358, ZNF367, ZNF395, ZNF441, ZNF492, ZNF496, ZNF511, ZNF521, ZNF544, ZNF572, ZNF599, ZNF711, ZNF747, ZNF780B, ZRANB2, ZXDB, ZYX
